Gene lists read by software from the paper's tables and supplementary files (Rummagene). Names were converted to human gene symbols, whatever the organism studied; row order is not kept.

Genes (6): SHFL CSHL1 HEPH CFL1 LMNA SGPL1
Column: aem.01386-26-s0001.pdf-35-Combination_1

Paper: PMC13689444
